Paper: PMC5928087
Gene lists read by software from the paper's tables and supplementary files (Rummagene). Names were converted to human gene symbols, whatever the organism studied; row order is not kept.

Column: 41467_2018_4129_MOESM11_ESM.xlsx-S8-Supplementary_Data_8_Somatic_alteration_prevalence_of_cancer_driver_genes_in_SMC_and_TCGA
Caption: 9.1% were enriched in somatic alterations in SMC compared to TCGA overall (Supplementary Data **8**)  Supplementary Data 8
Genes (21): AKT1 ARID1A ATM CBFB CCNE1 CDH1 CDK12 CDKN2A ERBB2 FGFR1 GATA3 KMT2C MAP2K4 MYC NF1 PIK3CA PIK3R1 PTEN RB1 SMARCA4 TP53

Column: 41467_2018_4129_MOESM8_ESM.xlsx-S5-Unnamed_1
Caption: deleterious mutations in BRCA1 and BRCA2 genes significantly increases predisposition to breast cancer. About 1−**5**  Supplementary Data 5
Genes (17): AKT1 ARID1A ATM BRCA1 BRCA2 CBFB CDH1 GATA3 KMT2C MAP2K4 NF1 PIK3CA PIK3R1 PTEN RB1 SMARCA4 TP53

Column: 41467_2018_4129_MOESM15_ESM.xlsx-S12a-Supplementary_Data_12_Differentially_expressed_genes_and_pathways
Caption: significant (see Methods, FDR < 0.01, fold-change > 2 or < 0.5) (Supplementary Data **12**)  Supplementary Data 12
Genes (652): ABCA10 ABCC6 ABCD2 ACKR1 ACSL6 ADAM28 ADAMDEC1 ADD3 ADH1B ADIPOQ ADRA2C AIM2 AKR1B15 ALDH1L1 ALDOA ALOXE3 ALPL AMDHD1 AMPH AMY2B ANGPT1 ANGPTL4 ANKRD18A ANKRD30A ANKRD30B ANKRD36 ANKRD36B ANKRD36C ANKRD44 ANO5 AOC3 APC2 APOBEC3A APOBEC3B APOC2 APOD AQP7 AREG ARHGAP11B ARL5B ASMTL ASPHD1 ATP5F1D ATP5MF-PTCD1 ATP8B4 AVPR2 B2M B3GNT5 BAIAP3 BANK1 BCAM BCL2A1 BCL2L15 BCL2L2-PABPN1 BEX1 BGN BIRC3 BIVM-ERCC5 BTBD8 BTC BTLA C11orf21 C1GALT1 C2CD4C C6orf141 C8orf44-SGK3 C8orf48 CACNA2D2 CALHM6 CAMK2N2 CAMK4 CAPS2 CARF CCDC126 CCDC150 CCDC39 CCDC82 CCL13 CCL14 CCL2 CCL20 CCL3 CCL3L1 CCL4 CCL4L2 CCL8 CCNE2 CCR2 CCR5 CCR8 CD163 CD177 CD200R1 CD226 CD244 CD248 CD274 CD300E CD38 CD3G CD69 CD80 CD84 CD99 CDC42EP1 CDC42EP2 CENPK CES3 CFAP119 CFAP54 CHAC2 CHAD CHCHD10 CHIT1 CHRM3 CHRNA6 CHST8 CIDEC CITED4 CKMT1A CLEC12A CLEC2B CLEC3A CLEC4A CLEC7A CLU CMPK2 CNFN CNTFR CNTN4 COL1A1 COL4A3 COL6A6 COMMD3-BMI1 COMP COQ8A CPED1 CRAT CREB3L1 CRIP2 CRISP3 CRTAM CRYAB CST1 CSTA CTAGE15 CTLA4 CTSS CTXN1 CXCL1 CXCL10 CXCL11 CXCL13 CXCL8 CXCL9 CXCR6 CYBB CYP4B1 CYP4Z1 CYSLTR1 CYSLTR2 DBNDD1 DEGS2 DEPDC1 DHRSX DIO2 DISP2 DKK1 DMXL2 DNAJC5B DPM3 DPYSL4 DUOXA1 DYNLT5 EBLN2 ECM2 EDIL3 EEF1A2 EFHC2 EHD2 EIF3CL EIF5AL1 ENTPD2 EPSTI1 EREG EVI2A FABP4 FABP7 FAIM2 FAM135A FAM174C FAM221A FAM234A FAM234B FAM43B FANCB FAS FASLG FASN FBXL16 FBXO43 FCGR2C FCGR3A FCGR3B FCRL3 FCRL5 FDCSP FGF7 FGL2 FIBCD1 FLT3 FMC1-LUC7L2 FMO1 FNDC10 FOXP4 FPR3 FSD1L FXYD1 GALNT3 GAMT GAS2L3 GBP1 GBP3 GBP5 GFRA1 GIMAP2 GLDC GLIPR1L2 GLS GOLGA6L9 GOLGA8A GOLGA8B GOLGA8O GOLGA8S GOLGA8T GPATCH11 GPD1 GPHRB GPR141 GPR171 GPR174 GPR18 GPR34 GPR65 GPR82 GPRIN3 GRIN2D GSTM1 GSTT1 GTPBP6 GULP1 GZMH H2AC25 H2BC18 H3C10 H4C11 H4C16 HAPLN1 HBA1 HBA2 HEPACAM2 HGF HLA-DQA1 HLA-DQA2 HLA-DRB1 HLA-DRB5 HMGCS2 HNF4G HOXD4 HPGD HSPB1 HSPB6 HSPG2 HTRA4 HYCC1 HYPK ICOS IDO1 IFI44 IFI44L IFIT1 IFIT2 IGF2 IGF2BP3 IGLL5 IGSF1 IGSF21 IGSF6 IHO1 IL10 IL15 IL18 IL18RAP IL1B IL20 IL2RA IL3RA IL7 IL7R IMPG2 INAFM1 INS-IGF2 ISY1-RAB43 ITGA4 ITGAD ITGB4 ITIH5 ITK IYD JCHAIN JMJD8 JSRP1 JUND JUP KAZALD1 KBTBD8 KCNA3 KCNC2 KCNT2 KIF27 KLHDC1 KLHL6 KLRB1 KLRC1 KLRC3 KLRD1 KLRK1 L1TD1 LASP1NB LAX1 LEP LGALS12 LGR5 LIPE LMBRD2 LMTK3 LRRC24 LRRC31 LRRC39 LRRK2 LTB4R2 LUM LY96 LYNX1 LYZ MAB21L3 MAD2L1 MAGED4 MAP1LC3B2 MAP3K8 MCOLN3 MICOS10-NBL1 MICU3 MIPOL1 MMP1 MMP10 MMP12 MMP13 MMP15 MMP24OS MNDA MOSPD2 MRC1 MS4A1 MS4A4A MS4A6A MSANTD3-TMEFF1 MSMB MSR1 MT1A MTCL3 MUC1 MUC5B MYBPC1 MYH7B MYO18A MYRFL NABP1 NAPRT NBPF10 NBPF4 NBPF6 NFIC NFKBIZ NHERF2 NIBAN3 NIPAL1 NIPAL2 NIPSNAP3B NLRP12 NOVA2 NPIPB15 NPRL3 NUDT12 NUGGC NXPH4 OMD ORC6 P2RY10 P2RY11 P2RY12 P2RY14 PABIR3 PABPC5 PABPN1 PAK4 PALM PARP15 PATL2 PAX2 PCDHA6 PCDHA7 PDCD1LG2 PDZK1 PELP1 PEMT PER1 PGAM4 PI15 PIK3CG PITX1 PLA2G2A PLAC8 PLCXD1 PLEKHD1 PLIN1 PLIN4 PLN PMAIP1 PNPLA2 POC1B-GALNT4 POMZP3 POTEE POTEF POTEI POU5F1 PPAN-P2RY11 PPDPF PPP1R1A PPP2R3B PPP4R4 PRG4 PRIMA1 PRKG2 PRRC2B PRSS8 PTBP2 PTGFR PTHLH PTPN20 PTPN22 PTPRC PTPRO PTPRS PUS7L PVRIG PYHIN1 RAB39A RAB43 RAD51AP1 RANBP3L RASA2 RAVER1 RBM14-RBM4 RBP4 REEP6 REL RFX1 RFX8 RGPD4 RGPD5 RGS13 RGS18 RGS4 RIC3 RIMS1 RLN2 RNASE10 RNF208 ROPN1 RP1 RPL36A-HNRNPH2 RPL9 RPSA2 RSAD2 RSKR RTEL1 RTN4RL1 RUFY4 SAMD3 SAMD9L SAMSN1 SCAMP4 SCGB3A1 SCML4 SDHAF3 SEC31B SERINC2 SERPINA11 SERPINA6 SEZ6L2 SF3A2 SGIP1 SH2D1A SHARPIN SHC2 SHC4 SHISA9 SIGLEC14 SIGLEC5 SIM2 SLAMF7 SLC13A2 SLC19A3 SLC24A4 SLC25A6 SLC26A7 SLC29A4 SLC2A4 SLC4A10 SLC5A8 SLC67A1 SLC6A14 SLC6A20 SLC7A11 SLC9A1 SLC9A4 SLCO4C1 SLFN12L SLFN13 SMIM17 SNX10 SORCS2 SOSTDC1 SPDEF SPDYE5 SPTSSB SSC5D STAP1 STARD4 STAT4 STK31 SUCNR1 SULT1A4 SULT1C2 SYN1 TAPBP TASL TBC1D8B TBL3 TCHH TCIM TDO2 TDRD6 TECR TENM1 TF TFEC TFPI2 THEMIS TIGD4 TLCD3B TLR1 TLR10 TLR4 TLR6 TLR7 TLR8 TMEM132C TMEM145 TMEM156 TMEM191B TMEM212 TMEM238 TMEM45A TMEM61 TMEM71 TMEM88 TNF TNFRSF17 TNFRSF9 TNFSF11 TNFSF12-TNFSF13 TNFSF13B TNXB TP53I11 TPSAB1 TPSB2 TRARG1 TRAT1 TRIM22 TRPA1 TTC14 TUBB2B TXK UBD UGT2B11 UGT8 UNC5A UQCRHL USP6 VNN2 VSIG1 VSTM2L VWF WASHC2A WDR17 WDR72 WDR97 WFDC2 WNK4 WNT7B WT1 XAF1 XCL1 XRCC2 ZBED1 ZBED6 ZBP1 ZBTB26 ZC3H11D ZC3H12D ZC3H3 ZC3HAV1L ZCCHC18 ZDBF2 ZIC2 ZNF117 ZNF121 ZNF208 ZNF213 ZNF215 ZNF300 ZNF334 ZNF354C ZNF358 ZNF471 ZNF492 ZNF573 ZNF578 ZNF660 ZNF677 ZNF699 ZNF717 ZNF726 ZNF730 ZNF736 ZNF804A ZNF98 ZNHIT2 ZSCAN23 ZYX

Column: 41467_2018_4129_MOESM10_ESM.xlsx-S7-Supplementary_Data_7_Significantly_mutated_genes
Caption: burden is significantly higher in TCGA (1.4 ± 4.5) than in SMC (0.90 ± 0.9**7**)  Supplementary Data 7
Genes (106): ABCF1 ACAA1 ACTBL2 ACVR2A AIM2 AKT1 ANKRD12 ARID1A ARMCX2 ASTE1 ATP2A1 BAX BRIX1 BUD13 C6orf89 C9orf43 CASP5 CASP8 CBFB CD300LG CDC27 CDH1 CDKN1B CHPT1 CLEC4E CMKLR2 CTCF CTSH DDX6 DLST E2F4 ERBB2 FANCE FRG1 GATA3 GLT8D1 GLYR1 GOT1L1 GPS2 GRK1 H1-4 H3C2 H3C8 HACD3 HIPK2 ISG20L2 KBTBD6 KDM6A LARP7 LOXL3 MAP2K4 MAP3K1 MAPRE3 MSI1 MYH9 MYL1 NAMPT NCOR1 NCOR2 NF1 NOTCH2 NR6A1 NRXN2 NUP42 PDHB PIK3CA PIWIL1 PPRC1 PRCC PRDM12 PTEN PTMS RAB39B RAB42 RB1 RBMX RBP3 RGS17 RUNX1 SEC61B SERPINA7 SETD7 SLC22A9 SLC35F5 SLC4A3 SMAP1 SPEN SPINK5 SPPL3 TAF1B TAS2R31 TBX3 TCHH TDG TGFBR2 TMBIM4 TMEM94 TMSB15A TOMM7 TP53 TSEN15 USP48 VDAC2 VEZF1 ZNF10 ZNF101

Column: 41467_2018_4129_MOESM14_ESM.xlsx-S11-Supplementary_Data_11_Pathway_enrichment_of_NMF_factors
Caption: exemplar genes of factor F9 were enriched in immune and inflammatory pathways (Supplementary Data **11**)  Supplementary Data 11
Genes (9): ATP5PF F11 F12 F2 F3 F5 F7 F8 F9
